Paper: PMC7957996
Source: Rummagene, which extracts columns of genes from supplementary tables. Genes are given as human symbols even where the study used another organism, and not in the table's order.

Column: JCLA-35-e23687.nxml--Gene_symbol
Caption: displayed in Figure 1A. Based on the microarray analysis, there were a total of 3**4**  Top 10 downregulated circRNAs in microarray and biological informationSCDSOX5ST6GAL1ARHGEF12CALRDNMBPPWP2ATP5A1SMOC1OBSCN
Genes (10): SCD, ATP5F1A, ST6GAL1, PWP2, SMOC1, ARHGEF12, OBSCN, CALR, SOX5, DNMBP
